Source: Rummagene, which extracts columns of genes from supplementary tables. Genes are given as human symbols even where the study used another organism, and not in the table's order.

Genes (47): ADORA2A, BTLA, BTNL2, CD160, CD200, CD200R1, CD244, CD27, CD274, CD276, CD28, CD40, CD40LG, CD44, CD48, CD70, CD80, CD86, CTLA4, HAVCR2, HHLA2, ICOS, ICOSLG, IDO1, IDO2, KIR3DL1, LAG3, LAIR1, LGALS9, NRP1, PDCD1, PDCD1LG2, TIGIT, TMIGD2, TNFRSF14, TNFRSF18, TNFRSF25, TNFRSF4, TNFRSF8, TNFRSF9, TNFSF14, TNFSF15, TNFSF18, TNFSF4, TNFSF9, VSIR, VTCN1
Column: DataSheet1.xlsx-S1-ICP-associated_genes
Caption: Click here for additional data file

Paper: PMC9533213
